Paper: PMC8063118
Gene lists read by software from the paper's tables and supplementary files (Rummagene). Names were converted to human gene symbols, whatever the organism studied; row order is not kept.

Column: Data_Sheet_5.xlsx-Sheet1-Unnamed_17
Caption: levels in rat tissues and their corresponding cattle genes and SNPs are shown in **Supplementary Table 11**  Detailed information of genes in rat tissues and their overlapped cow single-nucleotide polymorphisms (SNPs) (P < 0.05)  Click here for additional data file
Genes (12): PDLIM1 NR4A1 SLCO1B3 CLU FADS1 SPP1 MREG BMAL1 COL1A1 NPAS2 CSRNP3 KCNK5
